Paper: PMC13730359
Source: Rummagene, which extracts columns of genes from supplementary tables. Genes are given as human symbols even where the study used another organism, and not in the table's order.

Column: JEX2-5-e70196-s002.xlsx-primers-Gene
Genes (8): KLF13, BAK1, SOX2, BMF, CSPG4, GFAP, TRAF6, IRAK1
